Source: Rummagene, which extracts columns of genes from supplementary tables. Genes are given as human symbols even where the study used another organism, and not in the table's order.

Genes (12): TRPM3, TRPM8, TRPV1, TRPV4, TRPC1, TRPM7, TRPV2, MCOLN1, TRPA1, TRPC6, TRPM2, MCOLN2
Column: fcell-09-617801.nxml--Unnamed_0
Caption: channels have revealed a direct involvement in determining many hallmarks of glioma and GBM (**Table 1**)  TRP channels expression and functionality in gliomas/glioblastomasChannelTRPC1TRPC6TRPM2TRPM3TRPM7TRPM8TRPV1TRPV2TRPV4TRPA1TRPML1TRPML2

Paper: PMC8076903
